Paper: PMC9597027
Source: Rummagene, which extracts columns of genes from supplementary tables. Genes are given as human symbols even where the study used another organism, and not in the table's order.

Column: sj-xlsx-2-onc-10.1177_11795549221116834.xlsx-sheet_1-gene
Caption: sj-xlsx-2-onc-10.1177_11795549221116834 – Supplemental material for Concordance of Genomic Profiles in Matched Tissue and Plasma Samples From Chinese Patients With Lung Cancer  Click here for additional data file
Genes (169): AKT1, ALK, APC, AR, ARID1A, ATM, ATR, B2M, BARD1, BCL2L11, BCOR, BLM, BRAF, BRCA1, BRCA2, BRINP3, BRIP1, CARD11, CASP8, CBL, CCND1, CCNE1, CD274, CD74, CDH18, CDK4, CDK6, CDKN1A, CDKN1B, CDKN2A, CHEK1, CHEK2, CREBBP, CSMD3, CTNNB1, CYP2D6, DIS3, DNMT3A, DPYD, EGFR, EMSY, EP300, EPHA3, EPHA5, EPHA7, EPHB1, ERBB2, ERBB3, ERBB4, ESR1, FANCA, FANCI, FAT3, FBXW7, FGF19, FGF3, FGF4, FGFR1, FGFR2, FGFR3, FLT1, FLT3, FLT4, GATA2, GATA3, GRIN2A, H1-2, H3-5, H3C2, H3C8, HGF, HRAS, IDH1, IDH2, IGF2, IKZF1, IL7R, INHBA, JAK1, JAK2, KDM5A, KDM6A, KDR, KEAP1, KIT, KMT2D, KRAS, LRP1B, MAP2K1, MAP3K13, MAX, MCL1, MEN1, MET, MLH1, MRE11, MSH2, MSH6, MTOR, MUTYH, MYC, MYCN, NAV3, NBN, NF1, NFE2L2, NOTCH1, NRAS, NRG1, NTRK1, NTRK2, NTRK3, PAK5, PALB2, PARP1, PDGFRA, PDGFRB, PIK3C2G, PIK3C3, PIK3CA, PIK3CG, PIK3R1, PMS2, POLD1, POLE, POM121L12, PPP2R1A, PRKDC, PRKN, PTEN, PTPRD, PTPRT, RAD50, RAD51B, RAD51C, RAD51D, RAD54L, RAF1, RARA, RB1, RBM10, RET, RNF43, ROS1, RUNX1, SETD2, SMAD4, SMARCA4, SOX2, SOX9, SPOP, SPTA1, SRC, STAG2, STK11, TBX3, TERT, TGFBR2, TP53, TP63, TRIM58, TRPC5, U2AF1, UGT1A1, VEGFA, VEGFB, VEGFC, VHL, YES1
